Source: Rummagene, which extracts columns of genes from supplementary tables. Genes are given as human symbols even where the study used another organism, and not in the table's order.

Genes (8): BCL11A, BCL11B, BCL6, PACSIN1, RAB11A, RUNX2, TLR3, XCR1
Column: fimmu-06-00260.nxml--Gene_symbol_alias
Caption: of different DC and monocyte subsets in humans and mice is presented in Table **4**  Practical guidelines for consistent definition of DC subsets across mouse and human tissues with potential applicability to other mammalsNegative or lowCD3−CD19−CD14−/lowCD206−/lowXCR1CADM1TLR3TLR8RAB7BGCET2ZBTB46BATF3

Genes (12): CD14, CD19, GCSAM, IL3RA, IRF8, MRC1, RAB7B, RUNX2, SPIB, TCF4, TLR4, XCR1
Column: fimmu-06-00260.nxml--XCR1_1

Genes (9): BATF3, CADM1, FLT3, GCSAM, IRF8, RAB7B, TLR3, XCR1, ZBTB46
Column: fimmu-06-00260.nxml--pDC

Genes (10): CD14, CD19, IL3RA, IRF4, MRC1, RUNX2, SPIB, TCF4, TLR4, TLR7
Column: fimmu-06-00260.nxml--Unnamed_4

Genes (9): BCL11A, FLT3, IRF8, PACSIN1, RUNX2, SPIB, TCF4, TLR7, TLR9
Column: fimmu-06-00260.nxml--Unnamed_5

Genes (11): BATF3, CADM1, CD14, CD19, GCSAM, MRC1, RAB7B, TLR3, TLR8, XCR1, ZBTB46
Column: fimmu-06-00260.nxml--Unnamed_6

Paper: PMC4451681
